Paper: PMC10540855
Source: Rummagene, which extracts columns of genes from supplementary tables. Genes are given as human symbols even where the study used another organism, and not in the table's order.

Column: Table_3.xlsx-Macrophages-Unnamed_92
Caption: Click here for additional data file
Genes (6): IL18, CD36, IL1A, NLRP3, NFKB1, LDLR
